Source: Rummagene, which extracts columns of genes from supplementary tables. Genes are given as human symbols even where the study used another organism, and not in the table's order.

Genes (121): PHC3, WDR7, C5AR2, PCLO, GLRX2, ZNF490, KLHDC7B, STOML2, MBLAC2, ZNF805, MAN1A2, VPS37C, HPSE2, LSM4, SEL1L, KCNAB2, BDH1, SELENOO, DDX6, FNBP1, APPBP2, JHY, ARL13B, CRYM, RASSF8, SLX9, CRACR2B, ATP6V1A, ATP6V0D2, ANKRD1, NR2F6, ZFP14, P2RX7, CCDC6, ARB2A, BAX, IMMP1L, SPTBN4, SHKBP1, SLC39A9, NEK3, POGLUT1, SLC11A1, CDK2AP2, STX7, INHA, SH2D2A, KCNK4, SOS1, NUTM2E, CD47, GPR137B, ZBTB11, ZFYVE9, ACER3, NFKBIB, PDE4C, TMTC3, AKAP11, GAPDH, TMEM252, ZBTB43, ARAP2, ATP7A, NNAT, PAGR1, ZNF543, MRPL39, STMND1, ATF7IP, SLC23A2, LYST, NRIP3, ANOS1, GSTP1, ZNF787, MRPS34, GPR155, MTMR8, TRABD, VAMP4, AUP1, ORAI1, VTI1A, EPM2AIP1, PTPRCAP, SCRN1, HSPE1, AFAP1, NFIB, ZNF625, SAP18, TBC1D15, AARS2, RAD50, NCOA3, IRX2, AP2B1, ZNF285, TSEN54, ATP6V1C2, EIF2S3, TJAP1, TCAF1, TRIAP1, SCARB2, RLIM, AFF4, FNIP1, PANK1, TMOD2, NT5DC3, MARCHF1, KIF3B, PAFAH1B2, PLEKHJ1, BRINP2, BTN3A1, BLTP3B, ARID3A, CSTB
Column: PMIC-25-e202400241-s004.xlsx-MonotonicallyExprFlight-Monotonically_Expressed_in_Flight_condition

Genes (312): TNFRSF4, RNF182, PTH1R, NF2, ABCA1, SOX17, CEL, HGD, CPA5, NCBP2AS2, USP50, GMFG, KLHL11, PDE4A, OGT, SLC35F6, MRPL2, ADM2, PLXDC2, PRICKLE2, PLEKHM1, PGAP2, ITPKB, MALSU1, ZDHHC11B, CTTNBP2NL, BAZ2B, SDF2L1, TAMM41, SOAT1, GDF15, COL19A1, MAP3K2, FDXACB1, FBXO36, FAM162A, ZMYM4, ANKRD42, IER2, FKBP4, ALDH1L2, EMC1, MPLKIP, NBPF20, ARID5B, LYPLA1, ACAP2, LRRC58, UTS2R, RNF121, NAPRT, POLR3B, CHD2, ZDHHC4, LIN7C, MRPL12, THUMPD1, SNRPC, ZBTB24, GABRA4, TBC1D26, ZNF230, AREL1, NDUFAF2, BOD1L1, C21orf140, VDAC1, RNF20, PAN3, FAM91A1, PNPLA4, DPM1, PIM3, NUDCD2, EXOC1, AZGP1, CHCHD1, HOMEZ, KCTD2, SECISBP2L, STS, HECTD2, TRIM66, SMAD4, PDZD8, TUFM, ATF3, NBPF10, GTF2IRD1, HCFC2, MAP2K2, VGLL3, SFT2D2, TMEM11, RAB3GAP2, EEF1AKMT3, RFXANK, SERPINB8, MARF1, GPR176, RAPH1, ZNF284, SCRG1, SERTAD3, LRIG2, RNASE6, ICA1L, CA5B, AK2, MDK, MT1F, MANF, CAPN3, ASPSCR1, GLRX, KLF16, COPG2, ZC3HAV1, CAPN12, EGR4, FRS2, STX10, TNRC6C, NOTCH2, SLC30A2, PRDM4, PNPO, TMED8, CSK, H3C10, PHIP, H3C13, MRPL46, UBA6, ASPN, RTL6, ATF7, NPEPPS, CARS2, ZNF37A, TADA3, STAG1, ZMYM1, TMEM268, ZBTB41, STARD10, UQCC2, ZNF557, VCPIP1, SAMD8, CCDC33, ENY2, C8orf44-SGK3, COA4, RPS27L, B3GNT8, RPUSD3, GEMIN7, STARD4, TBC1D32, DUSP2, PIM1, MON2, RALY, KDM5A, BRD8, ATRN, GPATCH2L, ST7L, HDHD3, SERTAD4, TMPRSS13, TBR1, TRAPPC6A, DDAH1, CISH, MRTFB, MED13, HNRNPH2, C6orf62, KLHL5, DSC1, CNNM4, ZNF397, URB1, PDK4, TRAP1, ABHD2, PCDHB3, ATP6V1B2, ZNF570, CRADD, SHISAL1, SBNO1, TULP4, MT1M, ZNF30, HMSD, ZNF441, ANKIB1, ANKRD9, TTL, ZBTB6, SNRK, PPDPF, SLFN5, OCRL, MT1E, H2AC6, HEATR3, TECR, U2AF1, FAM171B, SLC16A2, BAG4, SLC39A10, ADAM17, UGGT1, SLC37A3, TAF10, SMCO4, ERCC6L2, WDR36, AVPI1, PRDX1, DCAF1, PLOD1, ZBTB8A, MRPS9, DCXR, GPLD1, GJA4, TOR1AIP1, MT1G, TRAM2, TNKS2, MTMR3, AURKAIP1, RPP25L, AHI1, PPP1R9B, LTBP2, ZFP36, MCUR1, RBM43, ATP5MC2, ZFP69B, PDE8B, PTPN11, B3GLCT, GABRE, RTRAF, STAB1, ZNF713, DSG3, HIKESHI, CDK20, PRSS22, SLC35A5, NR0B2, KCNH6, EIF4EBP1, RPP30, FANCE, JUN, DMAC2, CAT, HSPA6, CEP85, ASXL2, TAS2R4, RBSN, TRAF2, CPXM2, FAM185A, ANAPC4, BACE1, SLC35D3, PEX12, TRH, LGMN, S100A1, ALDOA, BCLAF3, SNRNP35, CNP, ZNF684, PMF1-BGLAP, SDHAF2, INVS, PPIE, H1-2, ERICH1, ATP2A3, EXOC8, CLEC2D, ERCC6, ANKRD28, PLAGL2, ITIH5, ZNF426, DSTYK, SLC39A2, CHCHD10, LOC102723451, LRP6, MT1H, ISM2, TGFBR3L, PPP3CA, CHMP4C, SLC29A2
Column: PMIC-25-e202400241-s004.xlsx-MonotonicallyExprPost-flight-Monotonically_Expressed_in_Post-flight_condition

Genes (6): BAZ2B, PTPN11, STAG1, ANKRD9, ZNF37A, ABCA1
Column: PMIC-25-e202400241-s005.xlsx-CVD_Outcomes-Gene

Genes (18): TRAM2, CCDC33, PHIP, PTPN11, CAPN3, MTMR3, STAB1, SBNO1, LTBP2, VGLL3, RALY, MAP2K2, NPEPPS, SOX17, ABCA1, ASXL2, CSK, DDAH1
Column: PMIC-25-e202400241-s005.xlsx-CVD_risk_factors-Gene

Genes (12): NPEPPS, SBNO1, CAPN3, VGLL3, PTPN11, CSK, MTMR3, DDAH1, CCDC33, STAB1, LTBP2, ABCA1
Column: PMIC-25-e202400241-s005.xlsx-CVD_risk_factors-MAPPED_GENE

Paper: PMC12205274 (part 2 of 2)
